Paper: PMC4911929
Source: Rummagene, which extracts columns of genes from supplementary tables. Genes are given as human symbols even where the study used another organism, and not in the table's order.

Column: supp_gad.279836.116_Supplemental_TableS4.xls-p73_TF_AND_DE-Unnamed_6; supp_gad.279836.116_Supplemental_TableS4.xls-validated_enhancers-Unnamed_6
Caption: Supplemental Material
Genes (586): ABCA13 ABCB1 ABCB9 ABLIM1 ABLIM3 ABO ABTB2 ACAA1 ACACB ACSBG1 ACSS2 ADAM12 ADAM22 ADORA1 AFAP1L2 AFF3 AGBL2 AGBL4 AK4 AK7 AK8 AKAP12 AKAP6 AKNAD1 AKR1B1 ALDH1A1 ALDH1A2 ALDH1A3 ALPL AMTN ANKFN1 ANKMY1 ANKRD33B ANKRD42 ANKRD45 ANKRD65 ANKUB1 ANO1 ANO2 ANTXR2 AR ARAP2 ARHGAP24 ARHGAP4 ARHGEF37 ARL5C ARMC2 ARRB1 ARSG ASPRV1 ASRGL1 ASS1 ASTN1 ASTN2 ATOSA ATP11A ATP2B4 ATP6V1C2 BASP1 BBOX1 BBS9 BMP7 BMX BPIFB1 BTG4 C10orf71 C11orf16 C12orf60 C16orf96 C1QTNF3 C1orf87 C2CD2 C5orf52 C8orf34 CA12 CABCOCO1 CACHD1 CADM2 CADPS2 CALD1 CAMK1D CAPG CAPN13 CAPS2 CAPZA1 CASQ2 CAVIN2 CBS CC2D2A CCBE1 CCDC13 CCDC138 CCDC146 CCDC157 CCDC170 CCDC24 CCDC30 CCDC33 CCDC39 CCDC57 CCDC60 CCDC81 CCN4 CCNG2 CCNYL1 CCSER1 CD274 CD44 CDC14A CDC25B CDH11 CDHR3 CDKL1 CDKL4 CDS1 CEP112 CFAP144 CFAP157 CFAP20DC CFAP210 CFAP251 CFAP263 CFAP299 CFAP300 CFAP65 CFTR CHIT1 CHN2 CHSY3 CIBAR2 CKAP2 CLBA1 CLCA2 CLIC6 CLXN CMBL CNTNAP2 COL11A1 COL15A1 COL26A1 COL27A1 COL28A1 COL3A1 COL4A6 COL5A1 COL5A2 CPE CPM CPNE8 CRACDL CREG2 CRYBG2 CUX2 CXCL1 CYBRD1 CYP3A4 CYP3A7 CYP4F2 CYRIA DAW1 DBN1 DBNDD1 DCLK2 DDIT4 DDO DEGS2 DEPDC5 DIAPH3 DIS3L2 DIXDC1 DKK3 DNAAF9 DNAH11 DNAH3 DNAH6 DNAH7 DNAH9 DNAI1 DNAI2 DNAI3 DNAI7 DNAJC16 DNALI1 DPYD DRC1 DRC11 DRC4 DRC8 DSG3 DTHD1 DTNA DUOX2 DYNC2H1 DZIP1L ECT2L EEIG2 EEPD1 EFCAB5 EFCAB6 EFHC1 EGLN3 ELAPOR1 ELK3 EML2 ENPP3 ENTPD3 EPB41L2 EPHA4 EPHX2 ERN2 EVPL EVPLL EYA4 EZR F5 FADS3 FAM131A FAM13A FAM162A FAM174B FAM186A FANK1 FBLN1 FBLN2 FBN1 FBXL13 FBXO36 FBXW10B FCGBP FER1L6 FERMT1 FHAD1 FHIT FILIP1 FILIP1L FLRT2 FOXJ1 FOXP1 FRMD5 FRMPD1 FSD1L FSD2 FSIP1 FUT9 FXYD6 FXYD6-FXYD2 GASK1B GCNT3 GGT1 GJA1 GK GLIS1 GNA15 GPNMB GPR155 GPR87 GRAMD1B GRHL3 GRK4 GUCY1A2 GXYLT2 HAS3 HBEGF HERC1 HIP1 HMGCS2 HMGN5 HOPX HPGDS HR HS3ST6 HTRA1 HYDIN IARS1 IFNGR2 IFT140 IFT54 IGF1R IL33 INPP4B INTU IQCE IQCH IQCK IRAG2 IRAK3 ITGA2 ITGAL ITGAM IVL JAZF1 KALRN KATNAL2 KATNB1 KATNIP KAZN KCNAB2 KCNH3 KCNMB2 KCTD8 KIAA0319 KIAA0825 KIF21A KIF27 KIF5A KIF6 KLHDC7A KLHL13 KLHL3 KRT17 KRT5 KRT80 KSR1 LAMA3 LAPTM5 LBH LFNG LGALS7 LGALS7B LHFPL2 LIMCH1 LOC102724197 LRGUK LRRC23 LRRC49 LSP1 LTBP1 MACROD1 MAGIX MAMDC2 MAP1B MAP3K1 MAST3 MBOAT1 MBOAT2 MEGF6 MELK MGLL MKI67 MMP2 MORC1 MORN5 MOXD1 MR1 MTUS1 MYCBPAP MYO1A NARS1 NCAM1 NCAN NCS1 NDNF NDRG2 NECTIN4 NEK1 NEK10 NEK11 NELL1 NIPA1 NMNAT2 NOX4 NPAS2 NPHP4 NR3C2 NRP1 NRP2 NRXN1 NSUN7 NTN1 NUAK1 NUBPL NWD1 ODAD2 OSBPL3 OSBPL6 P2RX7 P4HTM PACRG PACSIN1 PADI4 PALLD PALMD PAPPA PCDH9 PCSK2 PCSK9 PDE4B PDE9A PDGFRB PDXK PERP PFKP PGAP1 PHGDH PIK3AP1 PIK3C2G PKIA PKP1 PLA2G4E PLA2R1 PLAC8 PLAT PLB1 PLBD1 PLCB1 PLCH1 PLOD1 PLPP3 PLXNC1 PMVK PNKD PNPLA3 PODXL PON1 PORCN PPIL6 PPP1R12B PPP1R13L PPP1R14C PPP1R9A PRDM1 PREX1 PRICKLE2 PRKCH PROM1 PROSER2 PRSS12 PRSS23 PSTPIP2 PTK2B PTPRR PTPRZ1 PTTG1 RACGAP1 RASAL1 RASGEF1B RASGRP1 RBP1 RCN1 REEP1 RELL1 RFX2 RFX3 RGS16 RGS20 RGS22 RGS3 RGS9 RHOBTB1 RNF144B RNF152 RNF186 RPGRIP1L RPH3AL RPS6KA2 RSPH9 RTP4 RUVBL1 SACK1G SAMD11 SCIN SCN5A SDC3 SEC14L5 SEMA3B SEMA3E SERPINA9 SERPINE1 SERPINE2 SGCG SGK1 SH3KBP1 SH3PXD2A SHANK2 SHISA7 SIPA1L2 SLA SLC12A2 SLC13A2 SLC16A10 SLC18B1 SLC1A2 SLC23A2 SLC25A18 SLC26A4 SLC35E3 SLC39A14 SLC39A8 SLC41A2 SLC44A3 SLC4A11 SLC4A8 SLC6A4 SLCO2A1 SMOC1 SNCAIP SNURF SOBP SOSTDC1 SOX5 SPAG16 SPATA18 SPATA6 SPMAP2L SPNS2 SPSB1 SRGN ST8SIA6 STK33 STPG1 SULF1 SVEP1 SYNE1 SYNGAP1 SYT1 SYTL1 TACR1 TAS1R1 TBC1D16 TBC1D30 TBC1D9 TCEA3 TCF7L1 TEKT3 TEX9 TGFB1 TGFBI TGFBR3 TGM3 TGM5 TIAM2 TIFA TIPARP TLCD3A TLN2 TMC5 TMEM132B TMEM154 TMEM216 TMEM40 TMEM45A TNC TNFRSF9 TNFSF10 TNIK TNIP3 TNS4 TOX3 TP73 TPRG1 TPX2 TREX2 TRPM1 TRPM6 TSGA10 TSKU TTC12 TUBB6 UACA UBE2U UBXN11 ULK2 ULK4 UNC5B UST VSNL1 VWA3B WDFY3 WDR20 WDR27 WDR35 WDR49 WDR54 WIPF1 WNT11 WNT5B XRRA1 XYLB ZBTB20 ZC3H12D ZC3H8 ZDHHC1 ZNF474 ZNF568 ZNF704 ZP3

Column: supp_gad.279836.116_Supplemental_TableS4.xls-p73_TF_AND_DE_AND_cilia-Unnamed_6
Caption: Supplemental Material
Genes (35): BBS9 CC2D2A CCDC39 DAW1 DNAH11 DNAH3 DNAH6 DNAH7 DNAH9 DNAI1 DNAI2 DNALI1 DRC1 DRC4 DYNC2H1 DZIP1L EFHC1 EZR HYDIN IFT140 IFT54 KIF27 NPHP4 ODAD2 PACRG PROM1 RPGRIP1L RSPH9 SHANK2 SPAG16 TBC1D30 TEKT3 TMEM216 TSGA10 WDR35

Column: supp_gad.279836.116_Supplemental_TableS4.xls-Cilia-related_genes_human-Unnamed_1
Caption: Supplemental Material
Genes (593): ABCA4 ABLIM1 ABLIM3 ACTL7A ACTR2 ACTR3 ADCY3 ADCY5 ADCY6 ADGRV1 AHI1 AK1 AK2 AK7 AK8 AKAP3 AKAP4 AKAP9 AKT1 ALMS1 AMBRA1 ANKMY2 ANKS6 ANXA1 APP ARF4 ARFGEF2 ARL13B ARL2BP ARL3 ARL6 ARR3 ASAP1 ATG14 ATG16L1 ATG3 ATG5 ATG7 ATP2B2 ATP6V0D1 ATP6V1D ATP8A2 ATP8B1 ATXN10 AVIL B9D1 B9D2 BBIP1 BBOF1 BBS1 BBS10 BBS12 BBS2 BBS4 BBS5 BBS7 BBS9 BEST2 C2CD3 CABS1 CABYR CACNA1F CASK CATIP CATSPER1 CATSPER2 CATSPER3 CATSPER4 CATSPERB CATSPERD CATSPERG CAV1 CBY1 CC2D2A CCDC28B CCDC39 CCDC40 CCNO CCP110 CCSAP CDH23 CDHR1 CDK20 CEACAM16 CELSR2 CELSR3 CEP104 CEP131 CEP135 CEP162 CEP164 CEP19 CEP20 CEP250 CEP290 CEP41 CEP72 CEP83 CEP89 CEP97 CETN1 CETN2 CETN3 CFAP100 CFAP20 CFAP221 CFAP410 CFAP418 CIMAP1A CIMAP3 CLCF1 CLDN2 CLIC5 CLRN1 CLTB CNGA1 CNGA2 CNGA3 CNGA4 CNGB1 CNGB3 CNTF CNTFR CPAP CPLANE2 CRB3 CRLF1 CROCC CTHRC1 CTNNB1 CTSH CYRIB CYS1 DAW1 DCDC2 DHRS3 DISC1 DLD DMD DNAAF1 DNAAF11 DNAAF19 DNAAF2 DNAAF3 DNAAF4 DNAAF5 DNAH1 DNAH10 DNAH11 DNAH12 DNAH14 DNAH17 DNAH2 DNAH3 DNAH5 DNAH6 DNAH7 DNAH8 DNAH9 DNAI1 DNAI2 DNAI4 DNAL1 DNAL4 DNALI1 DOCK4 DPCD DPYSL2 DRC1 DRC2 DRC4 DRC7 DRD1 DRD2 DRD5 DVL1 DYNC2H1 DYNC2I1 DYNC2I2 DYNC2LI1 DYNLT1 DYNLT4 DZIP1 DZIP1L E2F4 EFHC1 ELMOD3 ENKUR EPS15 EPS8 ESPN EVC EVC2 EVI5L EXOC3 EXOC4 EXOC5 EXOC6 EXOC6B EZR FAM161A FAM187A FAT4 FBF1 FLACC1 FLNA FOXJ1 FSCB FSCN2 FUZ GABARAP GALNT11 GAPDHS GFY GLI1 GLI2 GLI3 GLIPR1L1 GLIS2 GNAT1 GNAT2 GNAT3 GNB1 GNGT1 GPR161 GRK1 GRXCR1 GSK3B GSN GSTM3 GUCA1A GUCA1B GUCA1C GUCY2D GUCY2F HAP1 HIF1A HSPA8 HTR6 HTT HYDIN HYLS1 IDO1 IFT122 IFT140 IFT172 IFT20 IFT22 IFT25 IFT27 IFT38 IFT43 IFT46 IFT52 IFT54 IFT56 IFT57 IFT70A IFT74 IFT80 IFT81 IFT88 IL13 IL6R IL6ST INHA INPP5E INTU INVS IQCB1 IQUB IRS1 JADE1 JAG1 JHY KCTD10 KIAA0586 KIF17 KIF19 KIF24 KIF27 KIF3A KIF3B KIF3C KIF5B KIF7 KIFAP3 KLC2 KLC3 KNCN KPTN LAMA5 LCA5 LDHA LDHC LHFPL5 LIFR LOXHD1 LZTFL1 MACIR MAK MAL MAP1LC3B MAPRE1 MAPT MCHR1 MCIDAS MERTK MKKS MKS1 MLF1 MNS1 MPP1 MYO15A MYO1C MYO3A MYO3B MYO5A MYO7A MYOC MYRIP NAPEPLD NAXE NECTIN2 NEDD1 NEK1 NEK2 NEK4 NEK8 NEURL1 NFIB NGFR NHERF1 NIN NINL NME5 NME7 NME8 NOTCH1 NOTCH2 NOTO NPHP1 NPHP3 NPHP4 NUP214 NUP35 NUP37 NUP62 NUP93 OAZ3 OCRL ODAD1 ODAD2 ODF1 ODF2 ODF4 OFD1 ONECUT1 ONECUT2 OPN1LW OPN1MW OPN1MW2 OPN1MW3 OPN1SW ORC1 OXCT2 PACRG PAFAH1B1 PARD3 PARD6A PARVA PCARE PCDH15 PCM1 PCNT PDC PDE4C PDE6A PDE6B PDE6D PDE6G PDZD7 PFKM PGAM4 PGK2 PHLPP2 PIBF1 PIK3C3 PIK3R4 PKD1 PKD1L1 PKD2 PKD2L1 PKHD1 PKM PLA2G3 PLK1 POC1A POC1B POMK PPEF2 PRKACA PRKACB PRKAR2B PRKCA PROM1 PROM2 PRPH PSEN1 PSEN2 PTCH1 PTCHD3 PTGS1 PTPDC1 PTPN23 PTPRK RAB10 RAB11A RAB11FIP3 RAB15 RAB17 RAB23 RAB27A RAB28 RAB3IP RAB8A RAN RANBP1 RDX RFX2 RFX3 RFX4 RHO RILPL1 RILPL2 RNF38 RO60 ROM1 ROPN1B ROPN1L RP1 RP1L1 RP2 RPGR RPGRIP1 RPGRIP1L RSPH1 RSPH3 RSPH4A RSPH9 RTTN SAG SASS6 SAXO6 SCLT1 SCNN1A SCRIB SDCCAG8 SEC24B SEPTIN12 SEPTIN4 SEPTIN7 SHANK2 SHANK3 SHH SLC25A31 SLC26A3 SLC26A6 SLC47A2 SLC4A7 SLC9C1 SLIRP SMO SNAP25 SNTN SNX10 SOD1 SORD SPA17 SPAG1 SPAG16 SPAG17 SPAG4 SPAG6 SPATA7 SPEF1 SPEF2 SPTBN5 SSNA1 SSTR3 STIL STK36 STK38L STOML3 STRC STX3 SUFU SYNE2 TAS2R4 TAS2R43 TAS2R46 TBC1D30 TBC1D32 TBC1D7 TBCC TCTN1 TCTN2 TCTN3 TEKT1 TEKT2 TEKT3 TEKT4 TEKT5 TIMP2 TMC1 TMC2 TMEM107 TMEM138 TMEM17 TMEM216 TMEM231 TMEM237 TMEM67 TNPO1 TOPORS TPGS1 TPPP2 TPRN TRAPPC10 TRAPPC3 TRAPPC9 TRIM32 TRIP11 TRPA1 TRPV4 TSGA10 TSKU TSPEAR TSSK1B TTBK2 TTC12 TTC17 TTC21B TTC29 TTC8 TTK TTLL1 TTLL11 TTLL3 TTLL4 TTLL5 TTLL6 TTLL7 TTLL8 TTLL9 TUBA1A TUBA1C TUBA4A TUBB2A TUBB2B TUBB3 TUBB4A TUBE1 TUBG1 TUBGCP2 TUBGCP3 TUBGCP4 TUBGCP6 TULP1 TULP3 TWF2 TXNDC2 TXNDC8 UBE2B ULK4 UMOD UNC119B USH1C USH1G USH2A VANGL2 VDAC3 VEZT VHL WDPCP WDR11 WDR19 WDR35 WHRN WWTR1 XPNPEP3 ZMYND10 ZNF423
